Paper: PMC8419498
Source: Rummagene, which extracts columns of genes from supplementary tables. Genes are given as human symbols even where the study used another organism, and not in the table's order.

Column: IJD2021-6662381.nxml--Tobacco_alcohol
Genes (4): BCR, GNE, TEAD1, YES1
